Paper: PMC3580467
Gene lists read by software from the paper's tables and supplementary files (Rummagene). Names were converted to human gene symbols, whatever the organism studied; row order is not kept.

Column: scrt120.pdf-2-Cytokine; scrt120.nxml--Cytokine
Caption: Mouse ESC medium without LIF was conditioned by MEF and HFF, respectively, for **2**  Cytokine array resultsAngiogeninCNTFEGFEotaxinGM-CSFIGFBP-2IGFBP-4IL-6IL-17MCP-1
Genes (6): CCL2 CNTF EGF IGFBP4 IL17A IL6
